Paper: PMC6135349
Gene lists read by software from the paper's tables and supplementary files (Rummagene). Names were converted to human gene symbols, whatever the organism studied; row order is not kept.

Column: pone.0198862.s006.xlsx-Early_pass_Sig_genes-name
Caption: the early passage group, and 1307 in the late passage (Fig 4A and 4B, **S3 Appendix**)  RNA-seq differential genes Late pass (IL17+IFNG/NT) vs early pass (IL17+IFNG/NT).The differential response to cytokine treatment (IL17+IFNγ vs. NT) was determined independently for early and late pass cultures, and all genes with an adjusted p value <0.01 and | log2 fold-change | > 2 for each group are listed in this document. Full gene list will be deposited onto GEO database (accession number GSE119317).(XLSX)  Click here for additional data file
Genes (600): GCKR IRF1 PBX1 HSD11B2 IL10RA HLA-DQA1 DPEP2NB DEFB103B MUC3A MMP19 SLC6A14 DAPL1 CD86 ISG20 DLX3 CDCA3 CLU BLACAT1 NYAP2 IL32 HERC6 TFAP4 SPAG5 PPARGC1B MAJIN NQO1 TAP2 CAVIN2 C1orf74 CCDC9B SPTBN5 CX3CL1 CARD14 SLPI LGI2 EFNA3 CIDEB CALML3 FGFBP1 LAT2 GBP2 SLC22A17 LY96 LYNX1 RNASE7 TP73 SLC2A12 HSD17B2 TMCC3 C2 CCDC74A CXCL11 CYBRD1 CILP2 ARHGAP24 CACNG4 GRM8 MANEAL FOXM1 CNTN1 PRICKLE2 TPPP3 PSMB10 CFB UGT1A8 MT1X KRT1 S1PR5 LOXHD1 C3 EFR3B SAXO5 NMI CIITA EPHB6 DEFB4A ARHGAP20 LCP1 PALMD ESPL1 MARCKSL1 RAB30 CBR1 WNT6 BIRC3 HLA-DRB1 TMEM63C WARS1 CCNB2 TYMS RDH12 RTN4RL1 SLURP1 TMPRSS11E PIK3C2B ISG15 TNFRSF14 TMPRSS11B TGFBR3 CA12 THBS2 AKR1C2 COXFA4L3 BNIP3L ANKRD35 MMP25 ZNF611 H3C4 FADS6 CIMAP1B FNDC10 PIP5K1B NEFL IL15RA NDRG2 SPRR2A PIR MYO5C SULF1 HS6ST3 PARP12 USH1G CARD16 CPM ZBTB7C HSPA4L CDKL1 STK10 PRRT1 MMP10 GAMT APOL6 SCN2B CBX2 TCEA3 TOP2A ROM1 ZBED2 IL20RA SHCBP1 HSPB1 SCNN1D PARP9 RSAD2 MLLT11 PLIN4 FAM13C DTX3L KLRG2 OLFML2A GBP4 BATF2 GOLM1 S100A9 DDIT4L CD68 KLK10 CEACAM1 ABLIM3 KCTD14 SPON2 FCER2 FAM25A RHOF RNF223 GBP7 PLXDC2 KCNMB3 KRT18 SDK2 ZNF423 MUC12 PPBP MUC16 ZDHHC2 RASGRP3 IFI44 NOTCH1 MMP12 KRT5 CXCL10 HDAC9 MYEF2 NYNRIN RNF144A UNC13D NSG1 NLRC5 DPF1 PLPPR5 TMEM38A CTSS CD274 CRIP2 MTSS2 EPSTI1 MDGA1 CARHSP1 SLC15A3 TSHZ2 IFI44L IRF7 EBI3 SERPING1 NCKAP5 NAV2 ATP10B DSC1 ESAM SERPINB13 LY6G6C SLC4A5 SAA1 RND1 SUN3 SNCB WFDC5 CDCA2 SLC2A1 SMARCD3 POU3F1 ST6GALNAC3 PINLYP CFI MMP1 BICDL1 BDNF IL17RE SERPINB1 CLIC2 STX11 PI3 KCNS1 IFIH1 C1S LIMCH1 PRDM1 NHLH2 GBP5 ZC3H12A SOX5 SACK1C GSR STAT1 AADACL2 WNT5A RASD2 A4GALT CNTNAP1 VNN1 CXCL3 TMPRSS3 SLC25A29 IL15 STAT2 TSPAN1 IL33R TMEM106A UBE2L6 NAV3 TMPRSS11D SLC47A1 GALNT12 ATG9B CGN GSDMD ALDH3A1 SLC44A4 GDA CYP1A1 KANK4 TRIM69 CDKN3 PGBD5 SSBP2 PARP14 COL5A2 SERPINB2 FSTL4 KREMEN2 APOL2 SEMA3A SYT8 AIM2 JPH1 C1QTNF1 IL36RN CABLES1 HLA-DMA CXCL17 RTP4 NRGN IL18BP FGF2 TRIM40 ELL3 IGFN1 NRARP KRT33B SPINK5 GZMB IFI35 IGFBP5 ITM2A FGFR3 GAL3ST4 EDNRA FLT3LG EFHC2 DSCC1 APOL3 CD74 CXCL14 MAP3K12 ST3GAL1 PTGS1 SAMD3 NXF3 DPYD DMBX1 HLA-F NWD1 TM6SF1 C1R CARD18 EFEMP1 ICAM1 HLA-A SEMA3G DEFB4B EPHA4 VSIR SEMA3B EFS SYNGR1 BBOX1 CXCL9 CCDC68 S100A12 GNAO1 AKR1C1 VSIG2 PRDM8 SLC43A3 DLX6 COXFA4L2 XG HLA-DRA CDHR1 IER3 GPRC5A SAMHD1 CYP4F12 TAP1 GBA1 CTSO BNIPL BFSP1 ID3 BST2 ACKR4 ZNF114 OAS3 MUC15 TP53AIP1 NRIP3 SPOCD1 HLA-DPB1 MROH6 HELZ2 FNDC4 APOL1 CXCL1 FCGR2A CFH GJB4 IL36G DCBLD2 FABP5 CNKSR3 AKR1B10 HLA-C LGALS3BP B3GNT3 APOBEC3A TTC9 STRA6 SCN4B DLX5 RASSF9 PLAAT4 MOXD1 RECQL4 SECTM1 SLC16A7 TSPAN7 RARRES1 HLA-DQB1 PDZK1IP1 TMEM45A COL5A3 SPTSSB TYMP ZPLD1 ERAP2 HLA-E HFE PTPRH NES IGFBP2 IL23A DHRS9 FRMD4A LRATD2 UGT1A6 HCAR3 GNAL SAMD9L GBP3 CD22 SH3RF2 RAB7B SLIT2 CEACAM6 ADIRF IL18R1 ADGRF1 BCAT1 POU2F2 MYPN DKK4 CYP4F2 SH2D1B ALDH1A3 CARMIL3 ANKRD33B TEX29 KPLCE SLAMF9 LSP1 SERPINB9 IL1R2 IL33 KCNK13 ECM2 GPX2 RAB3B RAC2 MAN1C1 ABCB11 VSNL1 MICB LBH CMPK2 TNFRSF1B ITGA4 PAOX ARHGAP29 C5orf46 SLC47A2 NEURL1 BMAL2 CASKIN1 CCL22 PRR15 CEMIP2 KRTDAP F12 MYO3B HEPHL1 EDN2 BIRC5 SACK1D MYLK NEURL3 MCUB S100A7 IL7 IFI6 CIDEA MAL TRIM21 GOLT1A TAPBPL AIFM2 SLC12A7 RAPGEFL1 IMPA2 GJB6 IFNK SPRR2E BTN3A3 PSMB9 ART3 CAMK2N2 TSPAN2 ZBP1 SLC1A1 IL40 UPK2 PALLD PARP10 KRT34 VANGL2 UPP1 ETV7 DGAT2 STEAP1B ANXA1 MYO1G ZBTB16 CLDN4 MXRA5 SPRR2D IFIT5 HAMP MEI1 PLA2G2F FLNB PLCXD2 ANKUB1 TSC22D3 TDRD9 IGFL2 SOCS1 KRT19 HLA-DOA IDO1 CXCL2 BTN3A1 B2M PRR7 VEGFC CHRNB1 ASPNAT APOBEC3G LRP4 TMPRSS11A HLA-DMB PDCD1LG2 IL12RB1 PLAAT1 SLC9A9 S100A8 FOXN1 HLA-DPA1 ABCG4 NRP1 HLA-G CALHM5 LYLDT1 FERMT1 ROR1 XAF1 ESPN EXOC3L1 ZNF165 HLA-DRB5 NFKBIZ ZSCAN31 BTN2A2 CDC20 KRT14 ASB2 CXCL5 PBK S100A7A IFI27 PSMB8 ADAMTS14 ZP4 IL36B GASK1B ASRGL1 PLAAT3 CXXC5 SAMD9 OLAH CSPG4 DLL4 BTN3A2 STYK1 GPNMB RAC3 LY75 DDX60L CNTNAP3 LNX1 AKR1C3 LCN2 IL13RA2 PHYHIP HLA-B GBP1 KPNA7 TMEM255B HAS3 MUC1 UPK3BL1 RHOV

Column: pone.0198862.s006.xlsx-Late_pass_Sig_genes-name
Genes (1022): SAA1 PDZK1IP1 PARP14 HBQ1 C1R A4GALT LAMP3 TMEM255B H2BC26 VSIG2 LRATD2 PSME1 IDO1 SCNN1D CEACAM19 BFSP1 RASGRP3 KLHL13 DNAI3 PARPBP GAL3ST4 CFB IL3RA LRP4 GOLM1 PRDM1 FXYD5 PCDH1 TET1 BCL3 IL15 RNASE7 SERPING1 SEMA5B TAPBPL STS SULT2B1 DOK7 PRTN3 CARHSP1 GBP2 PPP1R14C CLDN8 GOLT1A BTN3A3 IL9R TREM2 PTAFR MAGEH1 SDK1 EPHB6 HDAC9 RASSF9 OLFM2 FAM229B MB CEL PRR15 ATP1B2 BNIP5 P3H2 RASSF6 HSD3B7 PAG1 MYOT GJB4 TGM1 EXOC3L1 OASL PRRX2 SLC10A2 SCN9A EHD3 ATP6V1C2 FHOD3 STUM HCAR3 CLDN4 NCCRP1 TNFRSF1B HAPLN3 JAM3 EML5 KRT39 AKAP6 TAP2 ZNF485 NRK ZC3H12A CGN TM4SF19 S100A12 ZNF165 MAL NFKBIZ FCGR2A MLPH ADCY4 FUT2 RAB7B TTC9 PPIF KCTD16 PDCD1LG2 COXFA4L3 MLKL HSH2D RASGRP1 CAPN14 ALDH1B1 ZNF704 SELPLG TRAPPC3L GBP5 CRIP2 RAB30 UGT1A8 ISG20 FLT3LG CDSN IL7 TRIM40 KCNG1 TRIM17 TBX21 RIPK2 RASL10B RAC2 CDC42EP2 DAPL1 PI3 EDNRA NOTCH1 PCYT1B TEX29 TMPRSS3 LGMN LTF ZBP1 GPR78 CBR3 IL22RA1 LBH KRT24 ARHGAP20 CENPP PRSS27 GSDMD TMPRSS11D CA12 MYO5B ID3 DEGS2 GCSH MYO1G PIK3C2G FOXL2 SKP2 CCL3 LGALS9 FSTL4 ZNF774 RNF223 KRT4 TNFAIP2 PLEKHG7 HLA-E IKBIP PLA2G3 SH2D1B RNASE1 ALPK3 PTPRJ RTP4 HMGN5 KCNH3 RNF128 C2 LMO7 HLA-A TMEM38A IFI35 MYCN RCSD1 TMEM171 CD40 HCAR2 BEAN1 FAM167B LCP1 ATP13A3 ERAP2 ANKRD33B KRT77 BCL2L14 NOS2 BTN3A2 GSAP PIR VGLL1 TUBB6 CCL20 SPNS2 SCNN1B TRO PRRT1 WNT6 P2RX4 ENKUR CACHD1 PLAAT4 NDRG2 CBX2 MMP1 GNAL PLXDC2 SLC34A3 PAMR1 DLL4 ASB2 JAK2 MID1 ANXA1 RESF1 PRR7 NEURL3 RHBDF2 LAMB4 TRPC6 TMEM63C IL32 CASP4 LOXHD1 GBP7 SLC17A8 FBXO32 SUN3 KLRG2 HOGA1 NSUN7 HMGA1 HLA-DPA1 CEACAM6 LYPD1 DENND3 SPTBN5 USP43 ATF3 KRT8 GCLC MICB MROH6 ITK SH3BP2 TGFB3 ROR1 GBP4 TMT1A ANKRD2 RILP TRIM16 GRIN2D MMP7 SPRR2D FAM222A TLR6 CSF3 HLA-DRB5 RAP1GAP AKR1B10 CFH SPRR2B APOL4 STK32B SP140L RND1 IL33 IL40 CATSPER1 LARGE2 ISG15 HELZ2 IFNK FBXL13 MAP3K8 SOCS3 KCNK13 RALGPS2 CRISPLD2 TLL1 ZC3H12C MALL ARL4A HLA-DMA UBA6 FAM227B GJA1 KRT80 RNF169 IFNL1 HNMT HLA-DRB1 SLCO4A1 PTPN12 TTC39A HEG1 PITPNC1 CRACDL SOWAHD NUP210 SPTSSB TPRN TRABD2B SLC47A1 SUGCT FBLN5 ACTR3B UBE2L6 GRB7 CYP4B1 LMO2 CYRIA VASH1 MAP7D2 KRT78 PABIR3 AKR1C2 SCNN1A APOBEC3G STAT5A DSG1 PTCHD4 EFR3B CYP1A1 SH3RF2 AKR1C1 OR2I1 GCA CFHR3 KBTBD6 MTSS2 STK31 PLCD4 DMTN GSR MMP25 ALOX12 C3 HLA-B HLA-F NEK5 IL4I1 AK7 PRSS22 RBP7 CNTN1 TSPAN7 NPPB NSG2 RXFP1 MLLT11 SERPINB9 IFI30 PODXL WARS1 ALDH4A1 TMPRSS11B CCL22 WNT10A GPNMB BATF2 SCARF1 CD68 BCAT1 SCN4B OLFML2A HEPHL1 FLG2 INKA2 AKR1C3 GPRC5A KANK4 NOD2 PALMD IGFN1 EHD1 RAB40A ANKRD22 FAM107A ELL3 TMPRSS11E SULF2 HLA-C SLC39A2 KLF8 SAMHD1 EPHA2 PROCR STOML1 BLACAT1 LAP3 EBF4 SPRR2A BIRC3 HSF2BP TEK SCNN1G SEMG2 WDR25 PITPNM3 NRG4 C14orf132 GPR155 SMIM10L2A STARD8 GASK1B EFNB3 ACKR4 LGI2 GRIP2 C21orf58 ICAM1 DCDC2C FOXL2NB S1PR5 GABRR1 CGREF1 APOL2 TMEM106A EFHC2 C10orf67 IL18BP B3GNT3 RNF19B PRSS23 PIM3 UGT1A4 CCDC68 TFAP2E KLK10 OR10H1 C4A ANGPTL4 GSDMA MLXIPL CXCL11 TMEM92 PCDH12 CPXM1 ZNF267 SEMA6B APOL6 NRIP3 NES PRKCG SQOR TUBA1B CCDC40 IZUMO4 H3C14 WNT7B TNFRSF14 ACP7 FFAR2 CD22 TDRD9 NEURL1 BACH1 LYRM7 LRRIQ3 DSCAM GCNT3 ERVV-1 PIK3AP1 CASP8 MAFF DDB2 TDRD6 CEP126 HBEGF CD36 ZMAT3 KCNB2 SOD2 INPP5D PANO1 ECM2 INSC P2RY6 ACKR3 CCNJL CCDC134 IRF8 MXD1 ADGRF1 FUT3 RARRES1 PRMT8 KMO SOX6 RDH12 SLC12A7 RAPGEFL1 CDCP1 CCL8 RNF222 SMARCD3 CEACAM1 CYYR1 UNC80 HLA-DRA OLR1 SLC28A3 KRT18 PGLYRP4 NT5C3A GPX2 PTK2B SDK2 SLC1A1 FOSL1 NWD1 DYNC2H1 PTGER1 HSD17B2 SAMD9L COL5A3 IL1A TP73 ADORA2B TMEM140 DPEP2 CCDC74A GBP3 CIITA FABP5 BMAL2 ETS1 NLRC5 ELK3 CLDN7 RNF39 TMEM217 DIRAS1 SLC16A7 GGT6 EXOC3L2 FGFBP1 SLC47A2 SLC9A7 ARHGAP31 ADCY7 SLPI S100Z SMIM5 DKK4 APOBEC3A RTL5 WFDC5 KRT7 CRCT1 GALNT12 ULBP3 CBR1 CAMK4 PLAT APEX1 CAV1 PTPRH SFMBT2 KREMEN2 STEAP1B PSMB8 S100A8 GBA1 OPRL1 PPIL6 XRN1 CCL17 MBNL3 S100A9 DPYD EPSTI1 SAA2-SAA4 TRIM31 PDE6A GBP1 PDE5A PPM1L SBNO2 KLHL4 IL1RN PNCK MDGA1 SLCO5A1 GPR143 ATG9B IFIH1 LGALS3BP AADAT SERPINB6 ZNF773 ZNF426 CLU IRF1 ITGAL S100P HLA-DPB1 C15orf62 CLXN SYNPO2L DSC1 GOLGA6A KPLCE SH2D2A SERPINB4 ARHGEF26 USH1G STEAP4 FCER2 MEI1 RNF213 NYAP2 CATSPERB MSRB3 VNN1 KIF19 LCN2 PLBD1 CTSO TRIM6 ZNF385B FGD2 AP3B2 FNDC4 SPRR1B CCDC13 MAP2 PALLD MUC4 ITLN2 CLIC2 KCTD14 IRF7 RSAD2 NAV2 RASD2 SMCO2 NCF1 IL38 AQP10 MMP12 SERPINB1 ELF3 CADPS2 CSF2RB DEFB103B RNF224 NPL ITGA4 ZNF432 RAB26 VEGFC HLA-DQA1 CEACAM7 THBS2 KRTAP2-4 SLC44A4 SPOCK1 IL20RA CDH16 GAMT PSMB10 SYT1 USP13 IER2 GLRX FAM78B FGF2 SCN8A IL15RA MCUB SESN3 NHLH2 DHRS4L2 NXPE3 GPR37L1 KLHL38 MMP10 RNF144A ST8SIA1 ADAMTS15 CXCL2 HAMP SCN2B TNIK EFNA5 TGM2 ETV7 ART3 ACOD1 EPO RETREG1 DMBX1 EPHX3 XIRP1 HTRA1 TTLL11 ACRV1 TMEM239 FBXW10B CLCF1 ADGRE5 PSME2 RHCG MCTP1 CX3CL1 HLA-DQB1 KIF26B ESYT3 MARCKSL1 BCL2A1 SOCS1 ANKRD34A C1orf167 LYN SGPP2 TMEM232 IL20RB HMCN1 PML ARHGAP17 CFI VAV1 GALNT5 DEFB4A BTN3A1 CYSRT1 OVOL1 DPYSL4 TENM2 ZMYND15 ABCD1 GSTA4 FADS6 TYMP DRD2 SYNPO2 ZSCAN31 PRCD CSAG1 HSPB3 APOL1 SLIT3 FAT2 SAA2 BPGM CSRNP3 CREG2 CYP2S1 LY75 QPCT DHFR2 TMPRSS11A SPRR2E IGFLR1 CYP39A1 TMEM221 RRAD HSPB1 BHLHE41 PLA2G2F SLC25A29 DOC2B CD14 PHEX ADAM8 STX11 MYEOV GPC2 EGFL6 SLC49A3 CCL5 ZNF385C CALHM6 TNFSF13B VNN2 B4GALNT1 IL1B SLC16A12 NUDT11 ESAM SULT1E1 CD74 MARCO PTHLH LAT2 LEMD1 MYH15 BHLHA15 IL36B F12 ZNF488 TNFSF18 CXCL9 PARP9 SALL2 CEACAM5 SAMD5 ERO1A FANCB TNFSF13 PSMB9 ACP5 TRIM10 SRSF12 MYO3B GDA PDGFB MUC22 SDCBP2 APOL3 SPOCD1 PATL2 TUB CYB5R2 DHRS9 CXCL14 SLC30A4-AS1 BSPRY IL36A TNFRSF18 KCNQ3 IL36G ZG16B IL23A ARHGEF6 AIM2 MAJIN UPK2 SRD5A1 AVIL ICAM2 NCKAP5 LIMCH1 RTN4RL1 RAPH1 CCDC71L GLB1L3 HLA-DMB EBI3 SLC44A2 SLC15A3 CD274 CLIC5 TSLP NMI CNFN L3MBTL4 TP53AIP1 HLA-DOA EPN3 SLC29A4 NAV3 CRAT ADGRL3 SLC25A27 HS3ST1 PARD6B TAP1 CSRNP1 PPP2R2B EPHA4 COL12A1 MYLK SECTM1 IL1R2 WDFY4 SLC15A1 MYCBPAP IRAK2 PLA2G4D DZIP1 APCDD1 TMPRSS11F MUC19 GK CHI3L1 PADI1 IGFBP5 LRRC7 CIDEA TGFA SLC9A9 GPR160 TNFSF4 ASS1 IL17C LCTL CD109 LIPH RASA2 TSHZ2 MUC1 CCL4 TMEM86A CSF2RA TNFSF14 POU2F2 SACK1A SLC6A14 TNIP1 UBD NCALD S100A7A SFTA2 IMPA2 GIMAP2 EID2B UGT1A6 ARHGAP30 PLAAT3 SPATA31H1 AFP FBXO6 ESR1 PDP1 PIPOX CRYM TRHDE NUDT10 CXCL8 CSTB MUC20 PGAP4 ACKR2 RAB40B BTBD17 SLC8A2 IL6 MLIP RHOF CXCL5 HFE ABCB11 INSYN1 LYPD5 PSG4 TSPAN15 TNFRSF11B CLDN1 CD86 NEFL HSPA2 MUC16 KLK6 LPXN POU3F1 UPP1 STRA6 MEFV NUAK2 DEFB4B SPIN2B C4B CYBRD1 CAND2 RHEBL1 FOXQ1 CD1D ZNF114 LCMT1 OPN5 EFEMP1 BRSK2 C1S B2M CIMAP1B CXCL17 DPEP2NB MGAT4A SYT8 CASP7 TEC GCKR CLDN23 CYS1 ALDH1A3 PLA2G4E BCAR1 PLAUR DUOXA2 CTSS HK2 KRT19 B4GALNT4 FOXN1 GLI1 SCFD2 CD7 CMPK2 STING1 ABLIM3 CHODL C20orf141 KPNA7 SMIM22 ABCC2 TRIM15 ITPKC ICAM4 CACNG4 STAT1 LY96 HSD11B2 TYMS IL36RN S100A7 CXCL10 CPM LNX1 IL12RB1

Column: pone.0198862.s006.xlsx-Gene_list_for_venn_diagram-Early_Passage_Unique_genes
Genes (224): KRT34 CXCL3 TFAP4 ESPN ZBTB7C SACK1D EDN2 TSPAN1 IL17RE CEMIP2 JPH1 IFI44 IGFBP2 ST6GALNAC3 CDC20 IGFL2 CARD18 CCDC9B IFI27 TMCC3 SPAG5 ALDH3A1 BTN2A2 CARD14 COXFA4L2 SHCBP1 ANKRD35 OLAH CYP4F2 MUC3A PIK3C2B DLX3 CSPG4 MYPN SSBP2 MOXD1 CXXC5 SEMA3G CARMIL3 ATP10B DSCC1 TGFBR3 FAM13C DGAT2 HSPA4L SOX5 TSPAN2 SEMA3A SLC2A12 DPF1 ASPNAT HAS3 CILP2 PRDM8 CCNB2 MMP19 RHOV DLX5 SPINK5 VSIR BIRC5 MAP3K12 PINLYP ZBED2 C5orf46 PLCXD2 NXF3 CHRNB1 ITM2A CDHR1 CYP4F12 CDCA3 MXRA5 HS6ST3 VSNL1 STAT2 TCEA3 PARP12 ASRGL1 FNDC10 NRARP FLNB GJB6 MUC12 TM6SF1 PPBP ADIRF CAVIN2 PLAAT1 PBX1 HLA-G UNC13D NRP1 DCBLD2 MT1X TPPP3 TOP2A SAMD3 IL18R1 SLAMF9 IFIT5 SULF1 DDX60L COL5A2 SPON2 CABLES1 LYNX1 XAF1 MYO5C ANKUB1 ZDHHC2 CDKL1 STYK1 FOXM1 SERPINB13 UPK3BL1 KRTDAP NSG1 FERMT1 KCNS1 SACK1C IFI6 CARD16 ADAMTS14 H3C4 ROM1 C1orf74 CAMK2N2 LY6G6C CNTNAP1 KCNMB3 CDKN3 BBOX1 BDNF CNKSR3 GZMB ZP4 OAS3 ARHGAP29 CDCA2 AIFM2 CALML3 EFNA3 C1QTNF1 GRM8 DDIT4L PLPPR5 DLX6 HERC6 KRT14 IL33R IL10RA MAN1C1 TSC22D3 CNTNAP3 VANGL2 CXCL1 BST2 IER3 FRMD4A ZNF423 SAXO5 SLIT2 SNCB MYEF2 KRT5 PAOX RECQL4 ARHGAP24 ABCG4 TRIM69 SLC43A3 ST3GAL1 ESPL1 ZBTB16 FAM25A ZNF611 RAB3B RAC3 PLIN4 CALHM5 NQO1 SLURP1 IL13RA2 TMEM45A PBK PARP10 PIP5K1B WNT5A MANEAL SEMA3B CASKIN1 KRT1 SLC2A1 EFS IFI44L STK10 PPARGC1B NYNRIN MUC15 BNIPL PRICKLE2 BICDL1 BNIP3L LYLDT1 PTGS1 CIDEB ZPLD1 SLC22A17 DTX3L NRGN AADACL2 SLC4A5 SERPINB2 XG LSP1 FGFR3 KRT33B TRIM21 GNAO1 SAMD9 SYNGR1 PHYHIP PGBD5

Column: pone.0198862.s006.xlsx-Gene_list_for_venn_diagram-Late_Passage_Unique_Genes
Genes (646): TRIM15 ADGRL3 WDFY4 LYPD1 NSUN7 ADCY4 ACRV1 SLC39A2 CLDN7 OR10H1 CYP39A1 DPEP2 L3MBTL4 SOCS3 TUB TRIM10 PTPN12 KLHL4 RNF222 CCL5 ZNF485 WDR25 CASP8 CBR3 ATP6V1C2 ADAMTS15 DDB2 ZNF267 PIPOX FOXQ1 VGLL1 KCNH3 GLI1 ICAM4 TMPRSS11F ADAM8 TDRD6 GGT6 WNT10A FBXW10B GPR78 PPP1R14C MUC20 TRABD2B PADI1 TRIM6 HSF2BP SULF2 RNF169 ADGRE5 INSC SMIM22 GPC2 EPHX3 SH3BP2 UNC80 PGAP4 CPXM1 PODXL CCL4 NUDT11 PIK3C2G SDCBP2 MLKL KRTAP2-4 CLDN8 CCDC134 PML HEG1 CALHM6 ELK3 SRSF12 PLAT CADPS2 TNFRSF18 LAP3 OVOL1 KCNB2 NOD2 SOD2 PGLYRP4 FGD2 CYS1 EBF4 SAA2-SAA4 SULT1E1 OLR1 PSG4 SLC29A4 HSPA2 CD7 KLHL38 TTC39A MID1 CAPN14 HBQ1 TRHDE ACKR2 CHI3L1 GRB7 CLXN SLCO4A1 PARPBP ZNF432 PNCK SOX6 SYNPO2 EXOC3L2 PABIR3 KRT7 CREG2 KRT78 CCDC71L BRSK2 DSG1 DUOXA2 CRAT IL9R PCYT1B KIF26B PAG1 MYEOV P2RX4 C14orf132 PANO1 ARHGEF26 KCTD16 DHRS4L2 IRF8 GCLC IKBIP C15orf62 SCN8A GRIN2D TEK LEMD1 MBNL3 LYPD5 ACOD1 RASGRP1 MARCO STK32B EPN3 JAM3 SYT1 ESR1 CRYM EID2B ATP13A3 CDC42EP2 CRCT1 DOK7 UGT1A4 DCDC2C SYNPO2L PDE6A IER2 EGFL6 LRRC7 SLC15A1 IL22RA1 SMIM5 IFNL1 RNF39 TNFSF4 MEFV TLL1 EPHA2 STAT5A MAGEH1 RAPH1 DRD2 AVIL BPGM TREM2 NOS2 NPPB BCAR1 HMCN1 XIRP1 ALPK3 MUC4 STEAP4 TLR6 RAP1GAP CDSN KRT80 LGMN CLDN1 PTGER1 PIK3AP1 OPN5 PATL2 CAMK4 IL17C ANGPTL4 SEMG2 STOML1 SULT2B1 CYSRT1 GOLGA6A CYB5R2 PTAFR HNMT CSRNP1 STARD8 SLC34A3 RASL10B CATSPER1 KMO SLC17A8 ZMYND15 MYH15 ARL4A CEACAM19 RALGPS2 GJA1 GPR37L1 CCL8 IGFLR1 DNAI3 FAM222A TRO IZUMO4 RBP7 NSG2 MALL IL1B RIPK2 CRISPLD2 BEAN1 PROCR INKA2 DPYSL4 GPR160 LCTL TMEM217 LYN SCARF1 BCL3 PCDH1 TSLP C20orf141 FBLN5 AP3B2 KCNQ3 TNFAIP2 TRIM17 ZNF774 LAMB4 DSCAM C4A KRT77 MB RTL5 FLG2 TMEM171 LPXN LRRIQ3 TRAPPC3L PRSS22 FAM229B P3H2 KLHL13 CD1D RNF19B CCL3 SPNS2 PHEX DENND3 CSF2RB MLIP EHD3 SEMA5B FFAR2 MYO5B CHODL NUAK2 RILP TNFSF13B KRT4 NCALD MYCBPAP ERVV-1 VAV1 CYRIA FBXO6 HOGA1 DMTN LMO2 PPIL6 B4GALNT1 HK2 GSDMA PLAUR TFAP2E PRTN3 SLC44A2 ATF3 NUP210 CCL17 AK7 SP140L FAM227B ZNF773 CEACAM7 RRAD TMEM239 CD109 TPRN ARHGAP17 MSRB3 SMCO2 RXFP1 PDE5A LYRM7 TGFB3 PITPNM3 SH2D2A COL12A1 ERO1A BHLHA15 CCL20 ALDH1B1 TNIP1 ESYT3 SLC16A12 ETS1 NCCRP1 ITPKC TNFSF18 RAB26 RETREG1 RHBDF2 USP13 PDGFB IL20RB ANKRD22 SFTA2 PPIF STK31 AKAP6 CXCL8 FBXL13 ULBP3 DEGS2 DHFR2 CAND2 STUM GPR155 TENM2 GLRX TBX21 LIPH TMEM140 UBA6 CCDC13 FHOD3 HBEGF BCL2A1 BNIP5 FXYD5 NCF1 IL4I1 SAA2 STS LMO7 XRN1 ABCC2 WNT7B C21orf58 TRIM31 GK PTPRJ ARHGAP30 SELPLG BCL2L14 GABRR1 RHEBL1 RNF224 FUT2 SPRR2B ABCD1 KRT8 CFHR3 MCTP1 MLPH CSRNP3 CD14 KRT24 EPO PTHLH HMGN5 MUC19 PRCD VASH1 H2BC26 HCAR2 BHLHE41 SMIM10L2A LGALS9 TGM1 KLK6 TNFSF14 TNFRSF11B NEK5 PIM3 KLF8 TTLL11 GCSH IL1RN LTF MYOT INSYN1 SEMA6B SERPINB4 CLCF1 STING1 USP43 ZNF385C RHCG SCNN1G RNF128 OASL IL1A ZNF488 CATSPERB TSPAN15 CASP7 MXD1 PSME1 ACP5 RCSD1 RAB40A SLC8A2 FAT2 VNN2 FAM78B HTRA1 FAM107A RAB40B SALL2 PLA2G4D SLC9A7 SLIT3 C10orf67 CCNJL TET1 NT5C3A GRIP2 SPIN2B ALDH4A1 ANKRD34A SLC10A2 EHD1 PDP1 SESN3 SOWAHD LCMT1 CYP4B1 HMGA1 KIF19 SCN9A CD40 RNF213 HSH2D PRSS27 ZC3H12C FAM167B CNFN RNASE1 ENKUR SLC30A4-AS1 AFP SCNN1A SLC28A3 TGFA SLC49A3 TMEM86A OR2I1 CDCP1 ACTR3B IRAK2 PPP2R2B INPP5D CYYR1 GCNT3 SKP2 CAV1 SPRR1B HAPLN3 IL38 FOSL1 HSD3B7 SFMBT2 ZNF704 SLCO5A1 CSF2RA TNFSF13 B4GALNT4 IL6 C1orf167 CEL CDH16 PLEKHG7 TUBA1B LAMP3 GCA ARHGEF6 MAP7D2 CSF3 APCDD1 FBXO32 CD36 SRD5A1 TGM2 DZIP1 SBNO2 CCDC40 SPATA31H1 PITPNC1 AQP10 SGPP2 SLC25A27 MAP3K8 RASA2 RESF1 MLXIPL PRSS23 ST8SIA1 ACKR3 TRPC6 EFNB3 FOXL2NB NPL KBTBD6 FOXL2 ARHGAP31 CACHD1 NRK MAFF CEP126 IL3RA SUGCT MYCN EML5 ATP1B2 NXPE3 SQOR PSME2 NUDT10 PRRX2 SDK1 BACH1 PCDH12 DYNC2H1 BSPRY MUC22 TEC CENPP ZNF426 BTBD17 EFNA5 P2RY6 GIMAP2 CSTB FANCB PLA2G4E PTCHD4 LARGE2 ITLN2 CEACAM5 MAP2 GLB1L3 ZNF385B FUT3 ITK UBD KRT39 PRMT8 DOC2B S100P JAK2 PLBD1 ANKRD2 PAMR1 TRIM16 ADCY7 DIRAS1 SACK1A APOL4 CYP2S1 IFI30 PLCD4 HSPB3 SCFD2 SPOCK1 ALOX12 SERPINB6 TMEM221 HS3ST1 IL36A KCNG1 CRACDL GSAP ITGAL ASS1 OPRL1 ELF3 CASP4 TMEM92 ZMAT3 TMEM232 PLA2G3 MGAT4A ADORA2B C4B PARD6B MMP7 GPR143 TUBB6 SAMD5 OLFM2 GSTA4 CLIC5 APEX1 SCNN1B AADAT CSAG1 ZG16B S100Z ICAM2 TMT1A TNIK ACP7 QPCT PTK2B PRKCG PPM1L CLDN23 H3C14 TM4SF19 RASSF6 CGREF1 NRG4 GALNT5

Column: pone.0198862.s006.xlsx-Gene_list_for_venn_diagram-Overlap
Genes (376): UGT1A6 APOL3 NAV3 LOXHD1 NRIP3 ZC3H12A MAJIN CMPK2 S100A7 TRIM40 HFE ASB2 ADGRF1 IFI35 UPP1 SLC1A1 B3GNT3 MCUB KLRG2 DHRS9 TMEM63C DAPL1 GBP7 LCN2 IDO1 NAV2 CXCL2 RASGRP3 RAPGEFL1 KRT19 CYP1A1 TAP1 GSDMD SLC12A7 SLC25A29 USH1G GNAL KRT18 EPSTI1 APOL6 SCN4B SOCS1 MUC1 PLXDC2 CCDC74A PSMB9 CBR1 STRA6 ALDH1A3 HLA-DRB1 ETV7 GSR RAC2 IL20RA CXCL9 TYMP LAT2 SERPINB1 EFR3B CLIC2 BTN3A2 PARP14 PRR7 GPX2 SPTBN5 SERPING1 S100A8 NFKBIZ CGN TP73 DMBX1 GDA EFEMP1 SLC16A7 HLA-DRA ISG15 C1S GCKR SDK2 CEACAM6 HCAR3 CRIP2 PSMB10 HLA-DMA CACNG4 FOXN1 GBP4 IFNK RNF144A ISG20 SLC15A3 IL15 SPRR2E S100A9 TEX29 C2 IL7 RARRES1 TAPBPL SLC44A4 ABLIM3 NEFL CPM MUC16 NOTCH1 IL36RN GAMT BLACAT1 CIITA SH3RF2 CTSS COL5A3 ELL3 LRATD2 TMPRSS11E ANKRD33B DEFB4A THBS2 WARS1 BFSP1 GBP5 CIDEA LCP1 IL33 AIM2 CA12 CD274 S1PR5 BIRC3 RAB30 FGFBP1 MMP1 TMPRSS3 ARHGAP20 IL15RA SAMHD1 HLA-DPA1 KREMEN2 CBX2 RASSF9 PLA2G2F RAB7B CD74 KPNA7 HAMP EFHC2 EPHA4 KLK10 CXCL11 RHOF MDGA1 SERPINB9 HELZ2 DKK4 MAL IMPA2 DEFB4B IL32 FABP5 EPHB6 GJB4 MEI1 RNASE7 ZSCAN31 IL18BP CCDC68 SH2D1B GOLT1A AKR1C2 S100A12 NDRG2 PLAAT3 HDAC9 APOBEC3G GOLM1 KANK4 CARHSP1 GALNT12 SLC47A1 IRF7 SPOCD1 SCNN1D RSAD2 GBA1 MLLT11 ACKR4 TMPRSS11D HSPB1 HSD17B2 HEPHL1 MTSS2 NMI CNTN1 HLA-DQB1 FLT3LG FSTL4 COXFA4L3 TTC9 BTN3A3 SPRR2A RDH12 LBH CYBRD1 ZNF165 A4GALT ESAM MROH6 AKR1B10 EBI3 FADS6 CXCL14 AKR1C1 DSC1 IRF1 MMP25 RND1 SLPI ITGA4 VNN1 IFIH1 HLA-C STEAP1B SAMD9L CTSO IGFBP5 SPTSSB CXCL5 IL23A POU2F2 ANXA1 IL12RB1 CFH PTPRH HLA-F SLC6A14 RASD2 WFDC5 DEFB103B SLC47A2 IL36G NES SECTM1 LRP4 UPK2 LY96 IGFN1 GPNMB HSD11B2 HLA-DQA1 LNX1 GASK1B OLFML2A CEACAM1 PARP9 KPLCE PRDM1 KCNK13 STX11 ICAM1 SLC9A9 C1R SYT8 ATG9B PSMB8 EDNRA LIMCH1 FCGR2A NWD1 CFB RTN4RL1 TSPAN7 CD22 VSIG2 IL36B NYAP2 EXOC3L1 CIMAP1B CXCL10 APOBEC3A MMP10 S100A7A BMAL2 BCAT1 LY75 HLA-DMB KCTD14 TMPRSS11A HLA-B PRR15 HLA-E PALMD SUN3 CX3CL1 PDZK1IP1 ROR1 UGT1A8 PI3 ERAP2 PALLD MYO1G CLU AKR1C3 NEURL3 MYLK PRRT1 FCER2 HLA-DOA CXCL17 GPRC5A ZNF114 APOL2 TP53AIP1 TMEM38A DPYD ART3 C3 RNF223 CLDN4 LGALS3BP VEGFC F12 PLAAT4 TMEM106A MICB SCN2B IL1R2 B2M HLA-DPB1 NHLH2 NEURL1 ZBP1 UBE2L6 POU3F1 CD86 CCL22 TNFRSF14 MYO3B BTN3A1 IL40 TMEM255B TNFRSF1B FGF2 SMARCD3 TAP2 TDRD9 DLL4 TMPRSS11B BATF2 GBP2 TSHZ2 LGI2 HLA-DRB5 ECM2 RTP4 APOL1 CD68 NLRC5 PDCD1LG2 SAA1 FNDC4 ID3 GAL3ST4 DPEP2NB WNT6 ABCB11 TYMS GBP1 SPRR2D MMP12 NCKAP5 PIR HLA-A GBP3 CFI MARCKSL1 STAT1

Column: pone.0198862.s005.xlsx-Gene_list_for_venn_diagram-Chapman_et_al_2014_adult_skin_biopsy_Significantly_Downregulated_Genes
Caption: in the group containing Y-27632 (+Y) as compared to the group lacking it (-Y) (**S2 Appendix**)  RNA-seq differential genes +Y27632 vs -Y27632.The differential response to Y-27632 treatment was determined and genes with | log2 fold-change | > 2.6 and an adjusted p value <0.5 are listed in the first tab of this document. The second tab presents the lists genes used to construct the venn diagram in Fig 2B. Full gene list will be deposited onto GEO database (accession number GSE119317).(XLSX)  Click here for additional data file
Genes (337): HECTD3 KLK6 HSPB1 PLOD2 SASH1 RIMBP3C FAM135A LGALSL ACOT11 SPRR4 UGT2B7 SPINK5 TIMP2 A2ML1 RAB11FIP1 NCCRP1 SH2D4A GRHL3 ADIRF LRRC8B GSDMC S100A11 ALDH1A3 KRT78 EPHX3 PLD5 GAS6 PI3 LY6G6C SPNS2 DIP2B NIBAN2 RNF144B KRT77 SCEL KRT17 GDPD3 LSR VPS50 SERPINB3 CALB2 BPIFC CALCOCO2 NEBL SLC44A3 XKRX MAP2 IL38 TDRD7 LACTB MBOAT2 PLA2G7 S100A4 TP53I3 FADS3 PRDM1 KPRP VSIG10L USP6NL MAN2B2 H2AC6 KIAA0513 ATP6V0A1 IVL BZW1 HOPX PRSS2 DHRS9 CRCT1 MSRB3 CPTP GCNT3 CLDN23 RPTN PRSS27 ASPRV1 PROM2 NPW VWA5A DAAM1 SEC14L2 NLRX1 LYPD3 IL36RN LPXN KRT23 DHRS3 SLPI SLC5A1 KLK12 FLG ARL5A PSG11 CRB3 VASN SGPP2 STN1 NIPA1 C5orf46 KRT13 SPINK6 MUCL1 SNX24 POF1B PRB1 ME1 SLC6A14 MANSC1 LYPD5 CYB5R2 SIAE KAT2B SDCBP2 TIPE3 DLG1 SNX2 SORT1 CLCN3 STK40 IGFL2 GSDMA CYB5R3 SPRR2E CYSRT1 S100A7 CRNN SLC25A43 CNFN CALML5 PRB4 ZMIZ1 CPE H2BC5 ANKRD22 SLC44A1 LCN2 CWH43 FUT2 KRT10 LCE3D PIM3 PTTG1IP RAET1L ABCA12 BTG1 LAMP2 MSMO1 FA2H DBNDD1 SULT2B1 ARHGEF37 RTL8C KRT80 CLIC3 HAL SLC37A2 KRT81 MAST4 PRRT3 CLIP1 CLDN7 H2AC18 KLK7 H2AC8 PRB2 SDR9C7 RBM47 VSIR SDR42E1 CIB2 NDRG2 ERP27 IER5 CERS3 NFATC4 CNKSR3 CPM NUAK2 TMEM86A SLC12A8 DNAJA4 PLCD1 CYP4F22 RAP1GAP KRT34 LIPM NCF2 FYTTD1 NSF KCNK12 UPK1B FUT3 CLTB PITX1 VPS37C ATXN1 LAD1 STX19 SERPINA3 RDH11 AKTIP TRADD DHRS11 LIPG RAET1G TPD52L1 PLA2G4E CYP4F3 RHCG H2BC21 TMEM45A SLC39A2 LCE6A KCTD21 MYL9 UPK1A AHR FAM43A CGN ACSL1 CRISPLD2 CHMP4C ULBP2 DSC2 WSB2 SCNN1A SOX21 CD24 CEACAM6 SAMD9 WFDC5 MALL AAK1 MFSD6 RAB9A AQP9 MLPH LGALS8 PRICKLE2 KLK5 TRIM2 RELCH SMPDL3B HIP1R IQSEC2 ASS1 PRKAR1A GRHL1 KLK13 CCDC9B CYTH1 SPTLC3 RAC1 PPARD SH3BGRL2 MAL MAMDC2 PPP2R2B PERP NRBF2 KRTDAP TNIP1 HPGD SPRR1A MUC1 SLC39A8 KAZN CD82 ATMIN SPRR3 RAET1E COBLL1 ADGRL2 PPP3CA STRN CLINT1 SH3KBP1 CYP4B1 TMEM125 UGT1A6 GLTP IDS CASP4 CAST ADGRG1 BICDL2 ENDOD1 OSTF1 TINAGL1 RPL21 SPINK7 RNASE7 GFPT1 DBNDD2 PLEKHA7 CIPC ID1 LRRC37A C6orf15 ANKRD35 A4GALT CARD18 CMKLR2 KCNK1 SERPINB6 MPZL2 SVIL NCK2 KLK8 ACAP2 IER3 PSORS1C2 S100P PGRMC2 SERPINB13 COL11A2 PLEKHM1 MFSD1 SBSN PYCARD HSPB8 PCSK6 ISG20 AGRN KRT1 KLK11 FAM3D SHROOM3 OTUB2 ATP12A LCE3E ITPRIP CST6 ACP3 METRNL BSPRY GLRX

Column: pone.0198862.s005.xlsx-Gene_list_for_venn_diagram-Epidermal_Differentiation_Complex
Genes (55): S100A7A LCE2A SPRR2B LCE1A PGLYRP4 LCE2C CRNN IVL KPRP S100A2 SPRR1A S100A10 S100A14 S100A11 SMCP SPRR2E S100A4 SPRR2G LCE1E S100A12 LCE3C S100A5 LCE1B LELP1 LCE3E S100A1 SPRR2D LCE2B LCE3D LCE2D RPTN S100A13 LCE6A FLG2 LCE3A SPRR3 S100A16 SPRR4 HRNR S100A8 S100A7 S100A6 CRCT1 PGLYRP3 LCE5A TCHHL1 FLG S100A9 S100A3 LCE1F SPRR1B SPRR2F LCE4A LCE1C SPRR2A

Column: pone.0198862.s005.xlsx-Gene_list_for_venn_diagram-Skin_Biopsy_SBK_EDC
Genes (5): LCE3E SPRR3 FLG KPRP LCE6A

Column: pone.0198862.s005.xlsx-Gene_list_for_venn_diagram-Skin_Biopsy_SBK
Genes (15): C6orf15 CCDC9B MYL9 TIMP2 GCNT3 KRT13 S100P ALDH1A3 ASPRV1 PRB2 KRT23 FADS3 CYP4B1 CST6 KLK6

Column: pone.0198862.s005.xlsx-Gene_list_for_venn_diagram-Skin_Biopsy_EDC
Genes (11): SPRR1A CRCT1 SPRR4 IVL RPTN S100A7 S100A11 LCE3D CRNN S100A4 SPRR2E
